Paper: PMC7962305
Gene lists read by software from the paper's tables and supplementary files (Rummagene). Names were converted to human gene symbols, whatever the organism studied; row order is not kept.

Column: 12885_2021_8012_MOESM3_ESM.docx-0-ID
Caption: DE immune genes (59 down-regulated and 266 up-regulated) were identified (Table S2 and Table **S3**)  Additional file 3: Table S3. DE immune genes in HCC
Genes (324): ABCC4, ACTA1, ACVRL1, ADAR, ADM2, AGER, ALB, AMH, ANGPT1, ANGPTL6, AP3B1, APLN, APOBEC3H, APOD, ARG2, AVPR1A, AZGP1, BACH2, BIRC5, BMP4, BMP5, BMP7, BMP8B, BRD8, CACYBP, CALCRL, CALR, CANX, CASP3, CCL13, CCL14, CCL15, CCL20, CCL23, CCL25, CCL26, CCL28, CCL8, CCN1, CCR10, CD1D, CD244, CD320, CD3D, CD4, CD70, CDK4, CETP, CHGA, CIITA, CKLF, CLEC4M, CMTM3, CMTM4, COLEC10, COLEC12, CRIPTO, CRLF1, CRLF2, CSF2RA, CSPG5, CTLA4, CXCL12, CXCL14, CXCL17, CXCR3, DAXX, DCK, DEFB132, DKK1, DLL4, DMBT1, DUOX1, EDNRA, EED, EGF, ESM1, ESR1, FABP4, FABP5, FABP6, FCGR2B, FCN2, FGF12, FGF13, FGFR3, FGFR4, FIGNL2, FLT1, FOS, FPR1, GAL, GALR3, GBP2, GDF11, GDF2, GHR, GHRHR, GIPR, GMFB, GNAI1, GNRH1, GPI, GRN, HAMP, HDAC1, HGF, HLA-DMA, HLA-DOB, HLA-F, HLA-G, HRAS, HSP90AA1, HSP90AB1, HSPA1A, HSPA1B, HSPA1L, HSPA2, HSPA4, HSPA5, HSPA6, HTR3A, IDO1, IFI30, IKBKE, IKBKG, IL11, IL11RA, IL17D, IL17RB, IL1B, IL1R2, IL1RAP, IL1RN, IL22RA1, IL27RA, IL2RG, IL32, IL33R, IL34, IL3RA, IL6, INHA, INS-IGF2, IRF3, IRF5, ISG20L2, ITGAV, JAG1, JAG2, KITLG, KLKB1, LANCL1, LCN12, LCN2, LCNL1, LIFR, LPA, LTA, LTB, LTB4R, LTBP2, LYZ, MAP2K2, MAPK3, MAPT, MARCO, MASP1, MAVS, MBL2, MC1R, MCHR1, MDK, MICA, MICB, MIF, MMP12, MMP9, NCK2, NDRG1, NENF, NFATC4, NFKBIE, NFYA, NGFR, NMB, NOD1, NOS2, NOX1, NOX4, NR2C2, NR4A1, NR4A2, NR4A3, NR6A1, NRAS, NRG1, NRG2, NTF3, OPRL1, ORM1, ORM2, OSGIN1, OXT, OXTR, PAEP, PAK1, PAK4, PCSK1, PDCD1, PDGFA, PDGFB, PDGFD, PDGFRB, PDGFRL, PDIA2, PDK1, PGC, PGF, PI15, PI3, PIK3R2, PIK3R3, PLAU, PLCG1, PLXNA1, PLXNA2, PLXNA3, PLXNC1, PLXND1, PML, PPARD, PPARG, PPBP, PPIA, PRKCA, PSMC4, PSMD10, PSMD14, PSMD2, PSMD4, PSME3, PTGS2, PTH1R, PTHLH, PTK2, RABEP2, RAC3, RARG, RBP2, RBP7, REG1A, RELB, RFX5, RFXANK, ROBO1, ROBO3, RXRB, S100A1, S100A10, S100A11, S100A12, S100A13, S100A3, S100A6, S100P, SAA1, SAA2, SCGB3A1, SECTM1, SEMA3B, SEMA3F, SEMA3G, SEMA4F, SEMA5B, SEMA6B, SEMA6C, SEMA7A, SHC1, SKIC2, SOCS3, SORT1, SPINK5, SPP1, SRC, STAB2, STC1, STC2, SYTL1, TAP1, TAP2, TFRC, TGFB1, TGFB2, THBS1, THRA, TMSB10, TMSB15A, TNFRSF10C, TNFRSF11A, TNFRSF18, TNFRSF21, TNFRSF25, TNFRSF4, TNFRSF9, TNFSF15, TNFSF4, TNFSF9, TPM2, TRAF3, TRIM27, TSLP, TYK2, TYMP, UCN, ULBP2, UTS2, VDR, VEGFB, VGF, VIM, VIPR1, WNT5A, ZYX

Column: 12885_2021_8012_MOESM6_ESM.docx-0-ID
Caption: database, among which 117 DE TFs (9 down-regulated and 108 up-regulated) were detected (Table **S6**)  Additional file 6: Table S6. DE TFs in HCC
Genes (117): ADNP, ARID3A, ATF3, BACH2, BATF, BRCA1, BRF2, CBX2, CBX3, CBX5, CBX8, CDK2, CDK7, CEBPA, CENPA, CHD7, CIITA, DNMT1, DNMT3A, E2F1, E2F3, E2F4, E2F7, EBF1, EED, EGR1, EGR2, EHF, EHMT2, ELK4, EMX1, EP400, ESR1, EZH1, EZH2, FOS, FOXK1, FOXM1, FOXO1, GATA2, GATAD1, GREB1, H2AX, HCFC1, HDAC1, HEY1, HOXB13, HOXB7, HOXC9, HSF1, HSF2, IRF3, IRF5, JARID2, JMJD6, KDM1A, KDM5B, KDM5C, LEF1, LIN9, LMNA, LMNB1, MAZ, MED12, MYBL2, NCAPG, NCOR2, NFYA, NR2C2, NR4A1, NRF1, OGT, PML, POLR3A, POLR3G, POU2F1, POU5F1, PPARD, PPARG, PRKDC, RARG, RBP2, RFX5, RING1, SAP30, SCML2, SETDB1, SIRT6, SIX5, SMAD2, SMAD3, SMARCA4, SMARCB1, SMARCC1, SMC3, SNAI2, SNAPC2, SOX2, SOX4, SOX9, SPDEF, SRC, SREBF2, SSRP1, SUMO2, SUPT5H, TCF21, TCF7, TEAD4, TFAP2A, TP73, TRIM28, TTF2, USF1, VDR, WDR5, ZBTB17

Column: 12885_2021_Article_8012.nxml--Gene
Caption: At first, **3**  The expression of five immune genes in HCC patientsEGFHSPA4IL17DNDRG1ISG20L2
Genes (5): EGF, HSPA4, IL17D, ISG20L2, NDRG1
